Paper: PMC9555797
Gene lists read by software from the paper's tables and supplementary files (Rummagene). Names were converted to human gene symbols, whatever the organism studied; row order is not kept.

Column: BCJ-479-1891.nxml--Protein_kinase
Caption: the MAP3K, MAP4K, STE20 and PAK kinases to which TAK1 is most closely related (**Table 1**)  Specificity of 5Z-7-oxozeanol and NG25 towards the MAP3K, MAP4K and STE20 families of protein kinasesNG25MEKK2MEKK3ASK1TAK1MLK1MLK2TAO1TAO2TAO3ZAKno other namec-RAFHPK1GCKGLKHGKGCKRMINKSTK4STK3STK24STK26PAKaPAKgbPAKSTK10STK2YSK1
Genes (37): MAP4K4 PAK5 RAF1 TNIK STK3 MINK1 TAOK2 PAK1 TAOK1 MAP3K9 BRAF MAP3K20 MAP4K1 MAP3K3 STK25 EIF2AK4 PAK2 SLK TAOK3 MYO3B PAK3 MAP4K2 ARAF STK10 PAK4 WNK2 PAK6 MAP4K5 MAP3K2 MAP3K10 STK26 STK24 MAP3K5 MAP4K3 MST1 MAP3K7 WNK3

Column: BCJ-479-1891.nxml--Alternative_name
Genes (20): MAP3K5 STK25 MAP4K1 MAP3K3 STK4 GCKR STK24 MAP3K2 PAK3 MAP3K10 MAP3K20 TAOK2 MAP4K4 STK10 STK26 STK3 MINK1 GCK MAP3K9 LY6G6D
